Paper: PMC6357748 (part 3 of 3)
Source: Rummagene, which extracts columns of genes from supplementary tables. Genes are given as human symbols even where the study used another organism, and not in the table's order.

Column: aau9223_Table_S3.xlsx-mono_-_DE-Unnamed_0
Caption: http://advances.sciencemag.org/cgi/content/full/5/1/eaau9223/DC1
Genes (2395): PSMC1, UXS1, TMED2, KIF1B, DIP2A, RAPH1, SETX, EVI2A, RPS27, GDI2, TIMP1, RREB1, SEC23A, SLC26A2, USP8, LRRFIP1, ARGFX, DMXL1, ZFP36L2, KCNJ11, TLE3, TLR4, PNRC1, PPIP5K2, ENY2, POLR2J3, RBMX, PRKX, ZNF148, ANGEL2, PRPS2, MACROH2A1, EPCIP, HNRNPUL1, METTL9, CHD9, WDFY3, SLC25A37, SLCO3A1, EIF1AD, HYCC2, ACBD3, RPL23A, ZCCHC7, MAB21L3, YIPF5, ENPP1, UBA3, IER3IP1, GK5, SSR4, ZFAND6, LPAR6, MTPN, ATXN7, TMEM87A, KCNE3, SERP1, RNF213, QPCTL, PRRG4, FGR, ZFHX3, ZRANB2, C16orf54, HSP90AB1, ROCK1, SFPQ, SRPRB, ZFP36, RELCH, BACH1, CLIP1, GOLGA7, HLA-DMA, BUB3, PPIG, SMU1, CCPG1, GBP1, SNX2, TSPYL1, UBA52, FTL, MAFB, ATP5F1C, LILRA5, CD14, MRPS35, TRIB1, B3GALNT2, YTHDC1, XPNPEP3, FOXK1, STRN3, LPIN3, KLF6, ROMO1, COPB1, MOB3A, SS18, U2SURP, ERBIN, ZFX, SH3GLB1, DIPK2A, DESI1, CRTAP, STAT1, VPS29, HMGCS1, ETV6, GJC1, PSPC1, HAUS2, MNDA, MS4A6A, MIS18BP1, ITPRIPL2, TMEM123, UQCRB, PSME2, IVD, CDA, PLAUR, PILRA, SAMD9L, RABGAP1L, ARL6IP4, RDH11, NCOA4, MRPS18C, IRF1, RTN3, PET117, RPL15, CXCL2, TIAM1, TLR7, GGA2, ITGB2, MCM9, NHLRC3, AIF1, ACTR10, ARHGAP9, SHROOM1, SRP72, EIF2S3, MRPL47, TRIOBP, IQGAP1, PEX13, TP53, RHOT1, SLMAP, PTGES3, ACTG1, KREMEN1, RPS10, NR4A2, SF3B1, SNRPD2, PSMA7, SMG1, EIF3F, S100A10, TMEM170B, CAPZA2, PTPRE, TMEM120B, CTBS, LATS2, RPL12, AXL, C1orf162, ENTPD1, USP15, XRN2, AP1G1, ZNF814, IRGQ, UBR5, ELL2, RFLNB, VDAC2, SH3BGRL, EID1, TIMM17A, PLEKHB2, PCMTD2, NBN, NR3C1, YWHAE, SUMO2, CREB5, GALM, NUCLEOLIN, STAG2, SPCS1, DBI, SLC35D1, SOD1, RPL34, GOLGA4, CCDC88A, CCSAP, USF3, ZNF652, GPR65, DSC2, HLA-C, TNFAIP8L2-SCNM1, VPS53, CHD1, CNOT9, CRLF3, APOL6, SELENOT, PCNP, SPC25, IRAK3, GIMAP2, FMR1, PPP2R5A, TET3, SP100, BICRAL, PSMC6, RTN4IP1, RPS12, DAAM1, SUSD6, RBM8A, FBXL5, PDCD6, IDH1, SLC71A1, YWHAG, NECAP1, JPT1, ZSWIM6, ARL4A, RSF1, TM7SF3, PFKFB2, TRIM35, GDPD1, NAIP, RPN2, SCARB2, PATJ, WAC, FUNDC2, ATP6V1G1, MTMR6, TRPM7, TMOD3, ANP32E, NBPF15, APLP2, ZMYM2, ZSWIM1, GTF2H3, MORF4L1, VHL, MBOAT1, CCNI, MLEC, CCNK, EREG, RNF125, KMT2C, FXYD5, MAPRE2, ZNF451, COA1, ATCAY, KHDRBS1, CTSC, TOMM22, CD58, PPP1R3B, DNAJC21, DPP9, AZI2, LDLR, TNFAIP3, SAR1B, PSMA6, SNW1, HNRNPH1, GOLGA8S, PLEKHG2, LIN7C, RAP1A, ZBTB8A, CCND2, RTCA, ALDH1A1, INSR, CPSF6, IREB2, TMEM50A, CHMP1B, DENND5A, GSTO1, EEF1A1, PSEN1, MYLIP, FBXO11, SEMA4F, DENR, MYADM, PGGT1B, CIRSR, SNAP29, RBM34, ATG3, ZNF793, TPM4, RPS3, RPL7, TANGO2, NDUFB8, WBP1L, NWD1, GREP1, IFITM2, TMSB10, ADGRE2, PSMD11, RNF41, KIN, TET2, ARPC2, XBP1, JMJD1C, AGGF1, SMIM14, CCNL2, PHYHD1, AHCYL1, EGR1, S100A4, SMARCA5, DAZAP2, NT5DC3, ALOX5AP, PER2, PUM1, OAT, MAP3K2, HSPA8, RBBP4, CASP1, ABCC9, FBLIM1, PRR13, OCIAD1, TBCA, XRCC5, ELF2, FECH, ADD3, RPS4X, RBM39, SEC23IP, ATG12, SET, RSAD2, SRSF3, SGK1, FOXN2, MAP1LC3C, RPS25, UBR2, WTAP, TIAL1, PAIP1, MOB4, ORC4, ZNF865, NACC2, RPS23, CREBRF, RAB2A, PXMP4, CHMP3, STEEP1, SLC12A2, TMBIM4, STARD7, ATP5MJ, TMEM212, PRKCB, NAMPT, CA5B, CELF1, SLC25A5, RPS8, HNRNPC, TAX1BP1, ACTR2, COX7A2L, MKRN1, CD46, SERF2, RTN4, EIF4E3, TOMM6, PGK1, LBR, RPS29, HLA-DPB1, HSPA9, LYRM2, LRTOMT, WARS1, EIF3I, HAL, B2M, HADHB, RNF130, ZNF785, ITGAL, SPIB, P4HA1, PNN, MSL3, LAIR1, MXRA7, SEC11A, TGFBI, IL17RD, DOCK10, CLEC4D, ATP6V0E1, DRAM2, SAMD9, LAMTOR5, ZFP36L1, TXNIP, EIF4A2, STARD3NL, NPTN, CERT1, BNIP2, PTTG1IP, NUFIP2, SGTB, GPR183, RO60, RPS19, CARD9, SPAG9, PKM, SYNC, ANXA2, RPL22, AMFR, HCK, SCAI, ADA2, LARP7, ADAM17, ARID2, HNRNPM, DNM1L, KDM5A, HDAC2, DBT, SLC35F6, POLR1G, LYRM7, COX7C, ATP2B1, HERPUD2, STT3A, JDP2, ATP5PO, HNRNPA3, UBC, NUP43, TCF7L2, USP7, PIK3AP1, VAMP8, IFITM3, C6orf62, PLEK, SMAP1, CCDC69, GNA13, KTN1, BTG1, LPP, RAB29, ANKRD11, IFNGR1, CEBPD, GPX1, ADIPOR1, EGR2, ITGAX, TMEM167A, FANCD2, KCTD9, GMFG, RPS14, SOCS3, GAPDH, SNX27, SRSF5, RELT, NOP10, TARS1, DDX6, VENTX, RPL18, CASP2, RPL37, NDUFV3, EIF4H, COX20, UFM1, PSMB4, TANK, ACVR2A, CUX1, CMTM6, VAPA, TGFBR2, TNRC6B, NUP62, GGCX, SLC6A6, PHKB, NOP58, ERICH1, ARPC1B, EAF1, CD53, ZCCHC9, ITGB1, CLEC2B, SMCHD1, NF2, SHTN1, ZC2HC1A, SYK, ME2, ZKSCAN3, RNF222, ARID1B, PROK2, NIPSNAP2, RPL11, SMURF2, GFOD2, MX2, GPBP1L1, TOMM20, DFFA, FAM91A1, CDV3, SLC66A3, B3GNT5, HLA-E, CCNC, QKI, GGNBP2, USP34, FCGR2A, APPL1, CKAP4, INMT, LGALS1, LGALS3, DEDD, SMAD2, YTHDF1, PBRM1, UBL3, MAX, GABPA, NKTR, OXR1, FBXO27, CCL3L3, CPT1A, TRIM22, SENP7, JARID2, TIPE1, HNRNPU, ATF4, TARS2, CD55, FAU, MEFV, HELZ, ETS2, LGALS8, PLEKHM3, TRA2B, CORO1C, NAAA, UBE2J1, MTMR11, IFT20, EIF3E, MAVS, GPI, TMBIM6, RSU1, DRAM1, DUSP1, MCFD2, LITAF, DDX1, RBM25, SAP18, SPATS2, UFL1, C11orf58, CSAD, EVI5, CAPZA1, SCPEP1, C9orf72, MYO5A, TMEM127, DCLRE1C, RNF145, EEF1G, RRP15, LAPTM4A, NRAS, ATP6AP2, CST3, TMEM128, HNRNPDL, LUC7L3, DAPP1, RAB33B, RAB5A, SNX30, SMARCE1, CEP350, HNRNPA0, SH3BP2, ZFP91, SUMO1, HBEGF, MAP3K13, CPPED1, YTHDF2, TNKS2, SSR3, TTC3, C2orf68, TMEM126B, TMCO1, ST8SIA4, WWP1, NAA50, FBXO21, JAML, DNAJB6, PSMB7, CLCN3, ARHGAP18, NDUFC2, BORCS7, MEMO1, EIF2S2, FOXP1, ZBTB3, SOX4, CEP104, NUDT19, PJA2, PTCHD4, TSC22D3, SAT1, RPL27, RASSF4, NFKBIA, LSM1, PSMB2, NDUFA1, EXPH5, ECPAS, DTD2, SOAT1, RAP1GDS1, CREG1, GLRX, DHX30, TXNDC12, LPCAT2, MAT2A, CSNK1A1, WSB1, CXCR4, LRRC57, PLIN3, RAB21, RUFY2, MAN2A2, GNG5, CALU, DDX5, UBL5, IL1B, OTUD1, UTRN, AFG2A, STK4, SSR2, TAF7, PTGER4, MTRFR, MPP7, PIGX, GRK3, MEF2A, RPS6KA3, FBXW7, SIGLEC14, WDR1, RBBP5, HCLS1, ZFC3H1, CDKN1A, EVI2B, PAN3, DDX46, CCSER2, CTBP1, UBE2I, HMGN1, SOS2, IRF2BPL, TOX4, MRPS6, ARLN, NLRP3, SYNJ2BP, CSTA, BIN2, ASB8, TNFSF10, TERF2, SPTLC2, RALBP1, EXD1, RNF149, ELF1, SNCA, SH2B3, COX4I1, C17orf75, BAZ1A, HSPA5, BCCIP, ANKRD40, CCL4, FCF1, AFMID, SLC31A1, FAM76B, IFI16, IGSF6, ARL4C, KDELR2, SEC22B, PABPC1, FCHSD2, LRPAP1, COIL, BHLHE40, ENTPD4, RPLP0, PRRC2C, SSB, FCN1, STEAP4, TMA7, SLC35E3, CCDC14, LRRC58, WDR43, CAPZB, TM9SF2, ZDHHC6, TMEM33, IL10RB, GPX4, CCNDBP1, RPL7A, CRBN, ADPGK, HECA, XRRA1, AKAP10, PSMD2, ZNF516, PADI4, RPL14, IBA57, NFIL3, RBX1, CCT8, ST3GAL5, TCERG1, TARDBP, CCDC82, RNASET2, SEMA4D, KANSL1, EPRS1, GNL3, RAP2B, FNIP1, N4BP2L2, UQCR10, ACSL1, S100A9, DYNC1LI2, PTBP3, UQCR11, SSR1, DDX18, IDI2, CSF2RB, TTC39C, GSR, SUB1, CYP20A1, CWC15, EIF5A, COLGALT1, PTMA, GSTP1, THAP5, TMSB4X, EFR3A, CCNJ, RPL3, NSA2, SPRED1, LSM14A, MED14, CAP1, ANAPC16, PHACTR2, TMEM41B, UBE2N, RPLP1, MAT2B, PPP1R2, SATB1, STMP1, INO80D, MYL12A, CTSS, APOBEC3D, SCAF11, JUNB, GOLM2, GNB4, RBM17, PDCD10, CAMLG, WDR82, ADNP2, CSTB, HNRNPH3, LST1, IVNS1ABP, CAPN2, JUND, PPP2CA, COPA, CHTOP, NSRP1, CYP51A1, DNAL1, SREK1, MED13, NIN, OSTF1, HEATR5A, RNASEH2B, ULK2, FKBP5, EPC1, BAG4, HSPE1, RASSF2, WASF2, BNIP3L, CXorf38, PRPF39, REEP3, ZMIZ1, PPHLN1, ATP5PD, UBE2R2, RUNDC1, ABHD2, SLC30A7, KIF18B, LYRM4, FAR1, SYAP1, PTPN6, RAB11FIP1, BRK1, TRIM13, NDRG3, LARP4B, GPR155, GATD1, RAMAC, ZFP14, TMEM50B, IL6R, ATP5IF1, FEM1A, SLC31A2, CEPT1, PABIR3, CDC42, CNOT6, TLCD2, EWSR1, SEL1L, WIPF1, FEZ2, CD300E, CHRAC1, SLC4A8, ZBTB43, TMPO, PPM1K, RLIM, RIGI, ITM2B, ABI1, PCM1, GATAD2A, FAM204A, CLINT1, RPS17, SERPINB9, NUS1, ARFGEF2, PDE4C, LAMTOR4, RPS13, SLK, OGT, PCBP2, TRIP11, PRMT2, SLC25A3, ZNG1A, LONP2, TOPORS, BPNT2, EFCAB14, MYCBP2, SIGLEC10, CX3CR1, DECR1, MTF2, TBC1D24, PCDH11X, TERF2IP, NDUFA12, KLF4, YPEL5, LRRC40, CDC26, PLBD1, BLOC1S2, CFLAR, KLF13, NONO, FCAR, DYRK1A, UBE2B, MIDN, PUM2, PTAFR, TRIM38, MPEG1, RIPOR2, NBPF10, SLC24A4, DIS3, DCUN1D1, ARHGAP26, WDR26, KCNJ5, LSG1, NAP1L1, ZNG1B, CALCOCO2, SLC38A2, ZNF738, PSMB8, SKA1, FAM168B, FOXN3, GK, BAZ2B, ZNF483, C5orf15, TMEM192, PDCL, SH3KBP1, SPAST, FKBP14, SOD2, PDE6A, COXFA4, SUMF2, RAB24, RAB8A, COX6B1, ODF2L, FKBP9, VPS13C, ATP5F1B, TNFRSF10B, EP300, CNNM3, KLF10, RPL21, LRRC27, ZNF518A, PHF10, ORAI2, BICD2, CLNS1A, METTL23, FOSB, BIRC6, TES, MICOS10, HSPD1, IFNAR1, NXN, CCBE1, SPOP, FOXO3, SRSF7, NPC2, SLC16A6, FAM217B, MTPAP, YWHAZ, ZNF518B, RAB12, BCL11A, BCL2L2-PABPN1, CCDC59, PSTPIP2, DOCK5, SDAD1, L2HGDH, BOD1L1, PCNT, PCYOX1, RICTOR, CYRIB, SELENOK, AHR, BCL10, GEMIN8, ASAP1, FBXL20, ARFGEF1, GSPT1, MAPK1IP1L, PACS2, CIRBP, UQCRQ, FKBP3, P2RY13, ARF1, LYN, ACTR3, NDUFV2, RNF13, RPS10-NUDT3, FUBP1, YBX1, MACF1, SERPINA1, JAK3, ABR, CNOT6L, TOR1AIP2, RGS10, RAB31, OGFRL1, PPP1R15B, BTN3A1, GOLGA3, CBX5, SP110, LILRB3, CMPK1, RETREG2, TOB1, RCBTB2, BCLAF1, ST13, TMED5, CGGBP1, KIDINS220, EXOSC1, SHOC2, RPL23, ATP5F1E, ZNF800, TCF4, FGD2, G3BP2, TMEM181, SNX6, CD86, PSMB3, FCGRT, NRDC, ESYT2, XAF1, ATXN1, PCDHB9, AGO4, AGMAT, PNPO, XIAP, PAFAH1B2, HPSE, TMEM39A, GLIPR2, SPCS3, RPL4, SMN2, ALG13, THBS1, RPL36AL, EIF4EBP2, SRSF8, MYO1F, NPM1, MYH9, CCDC43, CCDC142, CEP63, KIAA0319L, PSMD6, COX6A1, PLRG1, STYX, ELOB, RNF19B, PABPC4, SPPL2A, H2AZ1, RPS7, POMP, VSIR, CYP1B1, TBL1XR1, C1D, GPR82, RBMS1, COX7A2, PPCS, HMGN3, SRP14, S100A8, ADSS2, SUCLG1, VDAC1, GGPS1, ANXA7, GCH1, TSPAN14, SLU7, USP9X, GMFB, ZC3H12D, SHISA9, NAA15, RAB1A, PSIP1, TP53INP1, GABARAP, RNF141, CREB1, RPL10, IFI30, WDR45, C1orf56, PRPF38B, CUL5, SNTB1, CAVIN2, CD83, EMC4, FXN, SMAP2, P3H4, TRPS1, TACC1, PFDN5, SRSF2, GLUL, TNFRSF1B, KLHL5, APOL2, ARPC5, JMJD6, DENND6A, TYROBP, TPP2, ASPH, NCOA7, PMAIP1, PARP9, ATM, CHSY1, RPL36, STK17B, CACUL1, ZC3H4, RPS15A, GALNT1, DNAJA2, LRPPRC, CTSH, MPC2, WNK1, LCP1, UBB, HNRNPA2B1, DCAF16, HLA-DRA, CLEC4E, RDH10, PTEN, FTH1, PPP6R3, PPP1R12A, RAD52, RASSF3, AEBP2, MYD88, MAP3K1, NDUFA13, DCAKD, CHMP2A, SON, TPP1, BECN1, SLC2A3, ANAPC5, FBXO34, TTPAL, CD48, NUP133, RUNX2, NUCKS1, ARL6IP5, ATP6V0B, BIRC3, ATP5F1A, PAG1, ATRX, IL13RA1, TXNDC15, ERP44, UBXN4, RBM26, YBX3, CACYBP, RNF207, LMBRD1, DDX3X, GTF3A, CBR4, SLC44A1, ATG14, RPS16, UBE2G1, FAM76A, SPTLC1, CASP8, FAM117B, SNX14, SRGN, TCP1, ZNF106, PARK7, AK3, CCNY, SLC11A1, LAPTM5, IRF8, PRDM1, NACA, PRR11, RYK, PID1, TLK1, PDS5B, PPP2R2A, MAGT1, KLF3, RPL39, ZNF207, SELENOS, PTP4A2, ALDOA, UGGT1, FRG1, LIMS1, PIM2, TGOLN2, HIGD2A, COX16, PRKAR1A, ITGA4, TYK2, ZMPSTE24, PTGS2, ARPP19, TOR1AIP1, SULF2, HLA-B, RAD1, NAA25, GTPBP4, ARMC8, NCOA1, CAPRIN1, LCOR, CHP1, CCT5, PNPT1, KLHL12, NCOR1, TRA2A, PIKFYVE, ACTB, PLP2, UPK3BL1, SKIL, ERCC1, USP33, TBP, DNTTIP2, ANXA1, POU2F2, ZDHHC2, TLE4, RPS2, ANKRD13A, CMIP, ATXN3, L1TD1, NABP1, BPTF, NMNAT1, M6PR, PLEKHA5, TATDN3, CALM1, SLC25A6, AKAP8, CALR, VSIG1, MYL12B, NSUN4, ZNF805, SRGAP2C, PTBP2, PFN1, MBD2, MXD1, DHX33, GPBP1, TALDO1, ZMAT1, OPHN1, C18orf32, TMEM144, SLC35E1, CEP41, ANKRD12, TTC1, ZC3HAV1, EPSTI1, ZNF430, UBE2D1, C2orf69, IQSEC1, INTS2, RIOK3, COMMD9, SRSF1, DDX51, EIF4G3, RAP2C, CSF3R, ZEB2, TUT7, IFIT5, RETREG3, HIPK1, OGA, TFAM, LDHA, SRRM1, SUPT4H1, VPS35, NOL9, PGAM5, SPTSSA, CAMK2D, RBM33, FNDC3B, PDIA3, NFKBIZ, EMC3, CIAO2A, WASHC4, MTDH, RPL41, TPM3, SIKE1, RPL10A, PARP8, RIN2, SFXN1, CCNT1, CPNE8, SERINC1, MCTS1, TENT4B, SMYD4, KATNBL1, PECAM1, RAB6A, ERH, TRIM8, RPL28, SCAF8, TRMT9B, RBM41, OAZ1, FAM107B, SIRPB1, CEP68, RAP1B, GNG10, EIF1B, NDUFB5, TRAF3IP2, PSME3IP1, SCD5, IRAK4, DUSP3, DARS1, PGAM1, MGAT4A, DPYD, NCOA3, ACOT13, GNE, NOP56, RPL37A, EPM2AIP1, AIMP1, TMEM209, TBXA2R, DHRS7, CHPT1, CLEC2D, CD68, EBP, LDAF1, NAPG, B4GALT1, SKAP2, MKLN1, SLTM, SEC63, CLEC4A, IPO7, POLR2D, ZBTB18, CPEB4, RAP2A, KDM1B, VAMP4, PNISR, ARID4B, CD74, SLC2A4, RPL9, THAP1, SF3B6, NLN, IK, TAF8, COX8A, TFDP2, ABCE1, SNAP23, ARID4A, SKP1, DCP1A, ATP6V1A, POLR3GL, SYF2, FAM13B, CDC73, RNF2, HLA-DMB, NUAK2, ARPC3, PPM1A, SMS, ZNF124, PDGFC, RSRC2, SLC15A4, SRP19, RAB3D, AGTPBP1, ELAPOR1, SLC35E2B, RAB7A, RPS28, SNRNP27, SVIL, RPL36A-HNRNPH2, CPNE3, TPI1, DYNLT1, OSBPL8, PCF11, SLA, YPEL2, NUP58, CDC42SE1, ZNF532, CBX3, LARP1, RPS15, RBM47, RNPS1, PIP4P2, CCT6A, CLTC, COMMD8, DHX15, BLVRA, ELK4, DNAJC2, EIF2S1, IQGAP2, UTP23, RGS2, TMEM161B, JAZF1, AKIP1, GNAS, METTL21A, PPT1, RPL29, MGA, TMEM59, ANXA5, CALML4, KRR1, UBLCP1, SPN, FBXO45, KCTD12, FAAP20, C9orf78, GOSR1, MSL2, G3BP1, HNRNPD, RBM43, AKIRIN2, DNMT3A, MS4A7, GATD3, SMPDL3A, IDH3B, IFNLR1, ARSB, MPHOSPH8, ABL2, SERPINB1, ABCA1, NDUFB4, REEP5, MRI1, TIMM23, ETF1, PLCXD1, GRSF1, RHOA, GLS, IDI1, SLC30A9, KCNJ2, CASP10, EIF3C, LACTB, NOCT, CD33, SLC60A2, RBBP6, S1PR2, NDUFB1, MAP1LC3B, MARCKS, LYPLA1, RDX, YWHAQ, TADA3, NFE2L2, ING3, ZNF264, SLC39A11, BRIP1, OLA1, OGFOD1, PPP2R3C, WAPL, GCLC, ZCCHC2, MS4A10, RPS3A, CD52, EXOSC8, FAABTP, RPSA, ACLY, OXSR1, EZR, CARD8, ZNF22, CALM2, IL6ST, CD302, OTULINL, DOCK8, ELOC, EIF4G2, CAB39, YAF2, PCMTD1, COMMD2, UBE2D3, ZNF850, MSR1, STON2, ALDH2, CTNNB1, ZFAND5, USP47, EXOSC6, CREBZF, SENP5, AP3S1, GIMAP4, ZNF217, RPL19, THOC2, LSM12, RPS20, ANKRD10, FPR1, PPIA, SRSF11, SLC25A32, AFTPH, PRP4K, CYBB, S100A11, SDCBP, HACD4, RB1CC1, HSP90AA1, FAM120A, TOP2B, MDM4, CCL3, SLC20A1, RELL1, UBE2V1, AOAH, COX18, MRPL57, TSNAX, IFI44L, MAP3K20, TKT, CPM, ORMDL1, ZNF714, PSMA4, CASP4, SERBP1, FLCN, CCAR1, TRAM1, BAG1, HNRNPR, NUP50, ZNF587, PEBP1, RPL13A, CKLF, TRPV1, POU5F1, UGP2, FAM111A, GATAD1, ETNK1, RAB8B, STOM, EIF4E, IFIT2, HMGB1, SMC3, BBIP1, RNASE6, RPL38, TFG, NUP214, SKA2, ZNF655, STAT3, WDR55, SEC31A, IBTK, IFIT3, PTPRC, SEC62, VIM, STAT2, RAB11FIP2, PLIN2, MAP3K8, MXI1, SAMD8, SSBP1, SBNO1, RBM4, COQ10B, TRIM33, PSAP, CLEC7A, SRSF6, AKAP9, RPL8, PDCD4, NIPBL, CPEB2, MPV17, VEZF1, SNRPG, ARNT, ADAP2, NOTCH2, NEK7, NARS1, MED13L, RBM3, UHMK1, USP3, PTPN2, CARMIL1, SELL, ERAP2, NAA20, AP1S2, WSB2, SH3RF1, RPS11, ZC3H7A, RPL5, ZC3H11A, PAPOLA, NFIA, MTSS1, CS, GOLPH3, NEMF, AKIRIN1, RSL1D1, PHACTR4, DPYSL2, MIER1, HADHA, FRYL, HIGD1A, EIF3L, RNF19A, PAK1IP1, TMEM165, ASAH1, ADAR, SLC35A1, MEGF9, EIF3H, NCEH1, ASB3, TSC22D2, RPL13, DUSP10, METTL8, CD84, RPL17, CYLD, BIRC2, MATR3, ARGLU1, CELF2, SMC5, ENAH, TPT1, USP10, NDUFA2, CCL5, NAA38, TVP23C, CD163, LSM6, DNAJC8, IFNGR2, GAB3, SH3BGRL3, LAMP2, TSPO, PHF20L1, SESN3, ZNF638, CAST, PELI2, AP4E1, ZNF83, VCAN, JAK1, GPCPD1, PDP1, VTA1, MIGA1, DMXL2, TASOR, XYLT1, NLRP12, TBXAS1, APOBEC3F, PPP3CA, PDCD6IP, PLAC8, EDEM1, COPG1, MEF2C, UPF2, PPP1CB, OTUD3, ZDHHC20, PRELID3B, NCF2, EIF2A, KLHL28, HMGN2, LILRB2, KPNB1, TBCCD1, OSER1, TIGAR, CTBP2, RPL35A, RPL6, TBC1D9, ICA1L, VPS26A, CSNK2B, CYCS, ECHDC1, GBP2, DNAJB11, WHAMM, KLF7, SERPINB6, KCMF1, PADI2, CD300LF, FYB1, YME1L1, PSMA1, DCAF10, PIP4K2A, SLC25A15, RHOQ, ZNF706, CNPY3, CYP4V2, TPMT, FYRD1, MYL6, EIF3K, DDX17, HSP90B1, ATP11A, PLSCR1, EMB, LNPK, FGFR1OP2, ZC3H15, SH3BGRL2, PAQR7, PSME1, TM9SF3, CARD16, DNAJC3, SUZ12, CLK1, KDM6A, COTL1, EMP2, DTX3L, SNRPD3, UBE4A, IL17RA, MEAF6, LETM1, GNG2, TMT1A, DEK, CEP170, PET100, CPVL, TAOK1, RPL32, RAB11A, AP1S3, REST, HYDIN, CD93, NFAT5, CTDSP1, PPP6C, GLTP, MAP2K1, OSTM1, ANP32B, PTPN18, AKAP13, SACM1L, RPS18, ASTN2, LPGAT1, DIS3L, CHMP2B, FOS, NRBF2, NMT2, RAB3B, GSTK1, PRKD3, PHKG1, ZBTB14, CNTRL, HOOK3, PA2G4, IKZF3, RPL30, USP4, PLXNC1, RAB10, LAP3, RPL31, ATP5ME, IDS, PARP14, TRIM24, ITGAM, CHURC1, IRF2BP2, TRAPPC2, JAK2, FRY, RGS18, ARPC4, TMED7, HP1BP3, DHX36, EIF3A, ZXDC, ARAP2, EIF3M, AAK1, KPNA6, SNIP1, ATP5MG, CCR1, BTF3L4, SF1, KDM4C, CAT, DDX21, CD44, MRFAP1, AZIN1, BTG2, CYB5R3, PTS, MGST1, MDM2, PHIP, OGDH, RAD21, PNRC2, R3HDM2, RRN3, PCBP1, CANX, CNBP, ARID1A, KPNA4, PELI1, CCDC47, SLC7A7, CD36, LY86, PPIL6, YY1, PSMG3, SFMBT2, RAB27A, COX5B, FOXJ3, PSMD12, GREB1, TXN, EIF5B, METTL2A, SIX4, EIF5, MR1, MBNL2, GLG1, CYTIP, SLC50A1, LYZ, CTSB, SP3, ARIH1, SRSF9, GNS, HLA-DPA1, H3-3B, CRX, HAT1, DAD1, ACAP2, EIF4A1, NADK2, NPEPPS, FLI1, DNAJC7, TIMM8B, S100A6, ITGB1BP1, CD63, GCA, ARHGDIB, SYNCRIP, GLIPR1, BCL2A1, CLIC1, ATF6, TNFAIP2, RPS26, DENND4C, CSDE1, RAB22A, C1orf174, RAPGEF2, AP4S1, DNAJB1, RPL36A, ZNF292, MTMR9, ZBTB44, SERINC5, PDE4D, CDS2, CRIP1, TAPBP, WDR83OS, MAP4K4, NKIRAS2, PPP4R3A, UBE2W, HNRNPK, XRN1, CNEP1R1, KAT6B, DNAAF10, CNOT2, TAOK3, RPLP2, SLC12A6, CDK2AP1, MRPS5, LTA4H, RPL18A, HIF1A, RAD23B, DAND5, BBX, KMT2E, C5AR1, UBA6, VSTM4, IL10RA, SSH2, STX11, SNX10, MFSD1, PRPF40A, GHITM, KPNA1, APOBEC3A, EIF2AK1, CNOT11, SAR1A, NEDD8, ARL8B, NRIP1, OSBPL11, RBPJ, CNOT8, TUBA1A, IL1RN, CLEC12A, RPL24, CRK, ERCC4, PRDX6, DCP2, MREG, RIT1, RACK1, STX16, CD164, CRISPLD2, SERTAD2, ATP5PB, EIF1, FCER1G, IKZF1, PKN2, CHST6, SQOR, BTF3, SIK1, PRDX3, EIF1AX, LDHB, VTI1B, IRS2, TOMM7, RPS6, ARHGAP1, MED4, QRICH1, UBE2L3, TREM1, THRAP3, SPG21, CBFB, COX7B, CXCL8, CWC25, PTPN12, ARRDC3, POLH, DNAJC15, IFI6, PHC3, MORF4L2, HSBP1, PCMT1, CDC40, PPIL4, ACOX1, JUN, PSMB1, LRRK2, TFEC, CCNL1, DSTYK, NEDD9, TRIM5, MAP7D3, EEA1, RTF1, TNFSF13, LYST, RSRP1, PGRMC1, STAM2, GTF2H5, HLA-DRB1, FBXO6, RHOB, AHNAK, SARAF, RPL35, RPS24, F3, ZFR, ZYG11B, BCL6, CSNK1G3, PHAX, GNB1, RPS21, EPS15, ZC3H13, ANP32A, PAK2, EAPP, CTNNA1, DCUN1D2, GDE1, PSMD7, NDUFB2, TBC1D15, OPA3, TMX1, THUMPD1, TIPRL, PTPN22, HINT1, PTP4A1, RUBCN, YWHAB, KIF5B, TLR2, VMP1, RNF144B, DSTN, FGD4, RRAGD, HIP1, ALDH16A1, RPS27L, OXA1L, CNOT7, ZFAND2A, LUC7L2, ITCH, CNOT1, CDC42SE2, B4GALT5, ARF6, IFI44, FKBP1A, ZNF490, EEF1B2, RPL27A, UBE2G2, MANBA, HSD17B11, STRAP, INIP, GRN, SPCS2, SLC71A2, MCL1, ID2, RMND5A, EDEM3, SOS1, SRP9, RBMS2, RC3H1, TRIM59, AMD1, NUDT4, TENT5A, ADAMTS4, POGZ, BID, RAC1, ANKHD1, HDGF, HLA-DQB1, SAMHD1, S100A12, RUFY3, MAK, CSGALNACT2, SRSF10, RBM6, CD47, SGK3, RPL26, SNX18, MIDEAS, TOP1, EIF4B, ANKRD44, EGR3, GNL3L, RPS9, CYRIA, DNAJA1, GNAI3, AFF1, GRB2, UTP11, GASK1B, CSNK1G1, RPS27A, FGL2, MICU2, HLA-A, ILF2, TNFSF13B, RASSF5, RMDN1, CDC42EP3, HMGB2, HK2, DICER1, HNRNPL, RNF7, MBNL1, DUSP6, SPG11, GLUD1, LEPROT, FBXL18, CFL1, AGTRAP, PPP2R5C, EYA3, CRIM1, POGLUT1, FAM110B, HNRNPA1, RSL24D1, CERK, EEF2K, PAIP2, KCNA7, MTFMT, AP2S1, MRPS10, ACP1, CIAO1, ATP6V1C1, PPBP, VMA21, SERINC3, AGPS, SMNDC1, PDLIM5, SLC8A1, ATP5MC2, HAUS3
